Paper: PMC9629064
Gene lists read by software from the paper's tables and supplementary files (Rummagene). Names were converted to human gene symbols, whatever the organism studied; row order is not kept.

Column: KAUP_18_2046448.nxml--Gene_Symbol
Caption: published articles [11]. The item number and brand of the antibody were listed in **Table 6**  The item number and brand of the antibodyGAPDHACTA2/a-SMAVIMCOL1ACOL3AFOXK1EZH2STAT1ELAVL1SQSTM1/p62LC3-I/IITGFB1GABARAPULK1DRAMFSP1FAPTUBB/β-TubulinHistone H3CDH1/E-cadherinATF3
Genes (15): ACTB, ATG10, ATG16L1, ATG3, BID, BNIP3, CDKN1B, DAPK1, GAA, HGS, INS, RGS19, TGFB1, TNFSF10, ULK1

Column: KAUP_18_2046448.nxml--Gene_Symbol_1
Genes (14): CTSS, CXCR4, DRAM2, ESR1, GABARAP, HSP90AA1, HSPA8, IRGM, PIK3CG, PRKAA1, RB1, TGM2, TNF, WIPI1

Column: KAUP_18_2046448.nxml--Antibody_Name
Genes (12): ATF3, DRAM1, ELAVL1, EZH2, FAP, FOXK1, GABARAP, GAPDH, STAT1, TGFB1, ULK1, VIM
